Paper: PMC12698791 (part 1 of 2)
Source: Rummagene, which extracts columns of genes from supplementary tables. Genes are given as human symbols even where the study used another organism, and not in the table's order.

Column: 13402_2025_1122_MOESM6_ESM.xlsx-MPE1-gene1; 13402_2025_1122_MOESM6_ESM.xlsx-MPE1-gene_id1
Genes (148): EPHX2, ATP6V1B2, NUDT15, NUDCD3, PCARE, DET1, GATD3, EIF3C, KMT2A, SLC5A3, CFAP45, EEF1AKMT2, NOS1AP, SLC38A12, CXCL12, CFAP161, STK33, ANKRD37, CMTM4, CIMIP6, CTBS, NCAPD2, FLYWCH2, RASA3, ARL10, CCDC32, ZMYM5, EGLN2, RASA4, SHISA6, H2BC18, CFAP300, HOXC10, STX6, ARMC2, RHOT1, MZT2B, TENT5A, TTLL5, P4HA2, SMIM26, RIBC1, ITPKB, C2orf76, CTNNBIP1, RNF187, TBC1D2B, NTF3, LRRIQ1, GEMIN2, LOC102723475, CCDC190, ZNF250, GSTM4, ZNF77, S100A16, RBMX, POLR2J2, DPH6, RND2, MZT2A, NGDN, COPZ2, CTBP2, SPI1, WASHC1, COX14, CFAP299, AOPEP, LYRM9, ZNF736, PRTFDC1, CLDND1, KCNE1, NBN, ROPN1L, ZNF551, ZNF814, PTPRT, ZNF782, DCHS2, MED4, ATP5MC2, RAI1, ZNF91, MRPS10, ZNF235, FOXB1, MORN1, ALG12, C6orf118, EDNRA, CCPG1, ZFP41, POLA2, ACP5, HSPBP1, PLCB4, IPO13, HOXD11, IRAK1BP1, TSLIG2, NDUFA11, RAD51B, ZBED5, HOXB6, ZNF639, MRPL23, COL4A5, RBFA, CHSY1, NBPF1, ARMC9, IGFBP2, TMEM14B, CCDC18, TMX4, MTG1, LNPEP, BPTF, BBS9, CDKN1C, IGSF22, KRT10, HEPHL1, OGG1, EIF3CL, DNAAF10, CFAP54, HDAC8, UPK3BL1, NR1H2, EDF1, SYCE2, CACNG4, NUPR2, MRPS6, KANK1, TYW2, RUNX2, FKBP3, PCDH10, ZNF800, ZNF619, FITM2, HDGFL3, CHCHD10, SWI5

Column: 13402_2025_1122_MOESM6_ESM.xlsx-MPE1-gene2; 13402_2025_1122_MOESM6_ESM.xlsx-MPE1-gene_id2
Genes (141): FRMD4B, HOXD9, FAM90A1, SUB1, C1orf226, YAP1, ZNF510, LRP3, SUCLA2, VPREB3, CLVS1, GUCA1B, CERS5, FAM53B, CD99, AMOTL1, IGFBP2, ZNF227, CLSTN1, IRF1, STK32B, NBPF1, THRAP3, SCART1, HOXC11, CLTRN, RNF213, HOXB9, LRP2BP, PWWP3A, PPHLN1, YY1, ARHGAP32, HOXD10, HOXB4, ZNF620, PHPT1, ZNF776, CLTB, NRG4, PIGBOS1, CDC42EP2, FRY, TCF20, NUP98, C4orf36, BACH1, PDE4DIP, GPR68, PEX19, PTPN5, ILK, ERRFI1, CENPV, HOXB3, ZNF165, C13orf46, SLC39A13, IL16, TRUB2, HMGCLL1, MTCL1, BPTF, CCDC18, MAK, VPS41, TM6SF1, PSPC1, ARL4D, LETMD1, CDHR3, DTD1, C5AR1, ITGA6, CACNG1, GSE1, C1D, TYW1, GRIN2C, ZMYM2, RBFOX1, SKI, VSIG8, ZBED4, PTPN20, SH3D19, PHIP, PANX1, NR1H2, FAM174B, TOM1L2, LMF1, HOXC4, IL17RC, FUT5, NEGR1, ZNF57, POLR2J, HSPBP1, NEDD1, ZNF587, TGM3, RASA4B, MVB12A, GLI4, MXD1, CITED1, RNF139, CD46, HOXD8, ZHX3, JAM2, PEG3, IFT43, ARL17B, BRCA1, ZRANB1, NUDT15, ZNF627, GNG5, WASHC1, PSPH, CDK11B, B3GALT1, SESN1, FANCC, MAP3K19, GAL3ST3, OSER1, MRPL46, KRT10, DNAH9, TADA3, COMMD5, CKLF, NAP1L4, RHBDL2, BMP3, DMRTC1B, SRF, FHL2

Column: 13402_2025_1122_MOESM6_ESM.xlsx-MPE2-gene1; 13402_2025_1122_MOESM6_ESM.xlsx-MPE2-gene_id1
Genes (71): PRPF40A, TRIM9, RNF145, DUT, PSMA2, UPK3BL2, PFKFB3, FAM133B, RHOT1, SKP1, UMAD1, DOLPP1, PDE4DIP, H2AC6, SPG7, CHPF, ULK1, TRIM28, ZNF814, HLA-DQA1, NUPR2, SLC9C2, TMEM242, CDK18, RASA4, CBR4, ZNF3, ACAD10, HLA-DQB1, ARL2BP, CTBS, PLA2G4C, HSD17B14, TCF7L2, SIX5, NPIPB4, DFFB, RBM48, RANBP10, OAZ2, PIK3IP1, PACSIN2, LRRIQ1, CTBP1, SLC35E2B, MED4, ZNF736, URB1, POLR2J3, C2orf81, MOCS2, PPP1R3F, MTUS1, FBXO31, COX14, SLC9A1, SNX14, SYT11, NDUFB4, ALDH9A1, ARMC3, KIAA1549, MED8, ANKRD37, FOXB1, C1GALT1, LMTK3, AKIRIN1, KIFC2, TMEM91, IGFBP2

Column: 13402_2025_1122_MOESM6_ESM.xlsx-MPE2-gene2; 13402_2025_1122_MOESM6_ESM.xlsx-MPE2-gene_id2
Genes (67): POLR1F, CD44, PAN2, NUDT4B, CALU, MIS18A, SNRNP70, HLA-B, GLB1L2, STK36, NUCLEOLIN, PSMD7, C1D, HOXB7, BCKDHA, MED24, BOD1, FECH, DMTF1, UBB, ABHD2, C2orf81, ZNF587, PTPRF, NPIPB4, RBM28, GNG5, GLCCI1, COMMD4, REPIN1, RPL14, ASXL3, ELOVL1, PPP1R12A, NCSTN, ZDHHC8, HOXB9, RBM3, N4BP2L2, GLYR1, MAPK1, LAMP1, NUDT15, M6PR, TRAF7, RGMA, PSMG4, RHBDL2, ZNF337, POLR2J, ST3GAL2, NAMPT, ECSIT, CERS5, PHF19, IGFBP2, ARFGAP3, LRP2BP, PALLD, C16orf95, ZFAND3, LDLR, GLB1, RASA4B, PSPH, ALDH2, RMP64

Column: 13402_2025_1122_MOESM6_ESM.xlsx-MPE3-gene1; 13402_2025_1122_MOESM6_ESM.xlsx-MPE3-gene_id1
Genes (39): AGGF1, SMDT1, ZNF814, AKT1, LMO4, IL13RA1, H2AC6, ALG12, EMG1, RPL37A, CCDC167, RPL19, PLA2G6, CFAP298, CFAP298-TCP10L, AFAP1L2, IGFBP2, BCL2, RUSC2, CMTM4, PPP1R3F, CHCHD5, GPC1, SLC25A39, HPRT1, CTBS, TMEM14B, ARPC2, NUPR2, STUB1, HSPBP1, DCAF6, ANKRD37, FOXB1, ACACA, ZEB2, TST, MRPL37, FBXO31

Column: 13402_2025_1122_MOESM6_ESM.xlsx-MPE3-gene2; 13402_2025_1122_MOESM6_ESM.xlsx-MPE3-gene_id2
Genes (36): MED24, DMRTC1B, ANAPC5, ZNF853, MRPL28, HSPBP1, IGFBP2, FASTK, CKLF, IGLL5, ZBED4, ZNF587, RBM3, PSMG4, GNG5, TLR4, TMEM230, JUNB, RERGL, SH3D19, TMEM121, CALM2, ERCC1, ALG13, PSPH, NT5E, CA11, ATP6AP1, TYW1, INTS3, MISP3, C16orf95, LRP2BP, MAK, TMEM258, SOD2

Column: 13402_2025_1122_MOESM6_ESM.xlsx-MPE4-gene1; 13402_2025_1122_MOESM6_ESM.xlsx-MPE4-gene_id1
Genes (109): KCNE1, FOXB1, DPEP1, RPS14, TYW2, NUDT15, CABCOCO1, SAMD15, CHAMP1, PCARE, HOXC10, C2orf81, KRABD1, SOD2, HEPHL1, CTBS, NBPF1, SDHAF2, RBMX, SLC25A51, FBXL5, RRAS, HOXB6, IRX5, VCF1, RNASEH1, ZNF736, SMDT1, SMIM26, FKBP11, RABGGTA, ZNF551, TRPM4, TAF7, CCDC32, COX14, NOS1AP, ROPN1L, IRAK1BP1, EEF1AKMT2, ZNF800, CHST7, ZNF257, PSMA4, H2BC18, CBR4, SF3B3, PIK3C2G, HAUS4, PATL1, POLD3, UBA2, OGDHL, HOXD11, PHRF1, TPST1, C1GALT1, MZT2A, MED4, TGFB1, TSLIG2, TFRC, PPP1R3F, URB1, PLEKHA7, ZNF235, NUPR2, HSPBP1, MBTPS2, SWI5, H2AC6, NLK, TUBA4B, OCA2, ARL3, DYNC1LI2, DHX32, TMEM14B, ZNF77, ZW10, RALGDS, PHF14, RIBC2, KRABD5, HDGFL3, SNAP23, LRRIQ1, ZNF343, FBXO31, CHCHD5, BBS9, ECPAS, YBEY, DAND5, ZNF814, CDO1, PSPH, CENPV, ERF, SLC75A1, ZNF772, ANKRD37, IGFBP2, ACP5, BLCAP, RGS1, TENT5A, CCDC122, ASL

Column: 13402_2025_1122_MOESM6_ESM.xlsx-MPE4-gene2; 13402_2025_1122_MOESM6_ESM.xlsx-MPE4-gene_id2
Genes (113): DMRTC1B, MYOCOS, C4orf36, RMP64, RIN2, C1orf141, VN1R1, ARL17B, PSPH, CHST7, HOXB9, HNRNPUL1, ZNF776, SYVN1, NKAIN2, POMT1, SVIL, FIGNL2, LRRC57, UBE2D2, SLC18B1, LSAMP, C21orf58, AMOTL1, CABCOCO1, PSMG4, NRDC, QKI, CRCP, TM6SF1, FAM53B, UBR4, NDST1, MSANTD2, PPHLN1, ATG4C, CD99, ARL4D, MOB2, C2orf81, GPR68, ENOX1, SH3D19, FAM174B, FAM90A1, DCAF10, IGLL5, TRUB2, CYP2C8, ZNF627, PALLD, CMTM4, TYW1, HOXC5, PHF14, WTIP, UPF3A, KMT5A, PRRC2B, CHRNA5, CENPV, KANK3, ADI1, SLC9A7, TRIM8, RERGL, ZNF227, HOXB3, ARHGAP25, GADD45GIP1, PRMT5, TMPRSS5, HLA-B, C1orf226, HOXC4, NUDT15, DHRS1, POLR2J3, CDC16, DTD1, PTPRF, DNAI1, FHL2, SNRPB, TLCD3A, CERS5, AGAP3, GNG5, LRP2BP, USP20, LRRIQ1, ZNF587, MAK, HSPBP1, S100A11, CC2D2A, KALRN, ZNF57, CCDC18, NOL6, CLTRN, GASK1A, CYGB, C5AR1, C16orf95, GSE1, RNF139, PANX1, PHIP, DRD4, SUCLA2, IGFBP2, NBPF1

Column: 13402_2025_1122_MOESM6_ESM.xlsx-MPE5-gene1; 13402_2025_1122_MOESM6_ESM.xlsx-MPE5-gene_id1
Genes (84): TAF7, TMEM229A, SPAG1, IRX5, KIAA0825, TPBG, C19orf25, PTRH2, HEPHL1, UMAD1, PCTP, GLYCTK, MISP3, TRDN, PPFIA1, LRRIQ1, EVA1A, SSR1, ZNF257, RABGGTA, EPB41L2, VAPA, CCDC117, ZIC4, GATD3, RNF213, PRDX6, ROPN1L, NUPR2, UFSP2, SOBP, COL21A1, SNAP23, TMEM218, SLC25A51, SNX24, PLEKHA7, HPRT1, TXLNA, BSG, LUC7L3, REPIN1, ANKRD37, MBTPS2, HSPBP1, DAND5, RHOT1, MICOS13, ENSA, TSLIG2, SMDT1, PIGC, TMEM14B, ELAC1, CMTM4, BAZ1A, SRSF7, FOXB1, TMEM91, CBR4, CTBS, MLYCD, MZT2A, KCNE1, PATL1, MED4, ARMC2, IRAK1BP1, CSPP1, SCYL1, UCHL1, FAM184A, PPP1R3F, PHF14, APLP1, ADCY8, CFAP210, FBXO36, SCGN, CTBP2, COX14, RNASET2, FBXO31, MAD1L1

Column: 13402_2025_1122_MOESM6_ESM.xlsx-MPE5-gene2; 13402_2025_1122_MOESM6_ESM.xlsx-MPE5-gene_id2
Genes (73): HSPBP1, HLA-B, TMEM205, MCM9, RNF19A, FHL2, PRXL2A, C16orf95, TRDN, SFTA2, PHF14, GNG5, GOLGA8B, PSMG4, PSPH, FAM90A1, PALLD, SPATA18, ATG101, ZNF45, RAPGEF1, RHBDL2, COL21A1, PANX1, SLC12A9, PPIC, DMRTC1B, PEX19, CSPP1, DNAH1, UFSP2, KCTD1, LRP2BP, MAK, DCAF10, SESN1, PTPRM, FGD5, SFTPD, PINLYP, CERS5, LUC7L3, PHIP, ZNF775, ABHD12, DNM3, STK36, SUCO, GSTK1, CFAP210, LRRIQ1, ILKAP, CHST7, NUDT1, HSDL2, TYW1, ZNG1E, DHRS1, NUDT15, PRKACA, SLC16A14, LRRC57, CLTC, LSAMP, CCDC18, GADD45GIP1, FAM186B, ATG4C, ARPP19, BAZ1A, ZNF717, CKLF, RPS6KA2

Column: 13402_2025_1122_MOESM6_ESM.xlsx-MPE6-gene1; 13402_2025_1122_MOESM6_ESM.xlsx-MPE6-gene_id1
Genes (149): SLC35G1, CMTM4, BCL2L1, GUF1, VOPP1, LHPP, CTBS, DDX31, DNAJC21, KRABD5, CRY2, THOC3, RPL37A, PPP1R3F, ANKRD37, TLN2, RASGRP3, CD58, DYNC1LI2, NBPF1, SNX2, ZNF655, NFATC2, SWI5, HK1, CFAP210, PTPA, SDHAF2, P2RX7, MZT2A, H2BC18, CDK8, RABGGTA, ZNF814, ATP2B4, ZFP41, ATN1, TDRKH, ACSS1, FOXO3, PLEKHA7, STAT3, FOSB, NR1H2, HEPHL1, FBXO31, GALNT8, SUMF1, HOXD11, EIF2A, MLYCD, RHOT1, HERPUD1, NUCB2, EXOSC7, LMNTD1, NDUFV3, DAND5, MFAP3, ATXN1L, ZNF81, IRAK1BP1, FOXB1, SRP72, ZNF775, NOA1, STRBP, P2RX6, PTPRT, GNL3L, IRX5, INPP1, STX6, DIP2C, GOLIM4, HSPBP1, DHX32, DERL1, CCDC14, CBR4, WBP1L, HDGFL3, TADA2B, NUPR2, IER3, ARMC2, LRRIQ1, INTS3, PLEC, H2AC6, S100A16, BAALC, DNAAF10, ZBED5, ADCY8, FTCDNL1, TMEM14B, ME3, PCDHB14, TUBB2B, PAQR8, MAMSTR, MTM1, ZNF257, NOS1AP, SNX27, CBX7, STX10, PDP1, PDE4DIP, HLA-C, RASA4, ATG10, MSH2, DNAJC25-GNG10, MZT2B, IGFBP2, PCDH10, MED4, TTLL5, RASL10A, COX14, VAMP1, MOB3B, GNG10, HOXB9, LIG3, SHISA6, TPI1, ITPKB, DNAJB6, ZNF736, PFKFB3, SOD2, SEC62, MTERF1, EDF1, TAF7, FZD1, POLD3, SLC25A51, ZNF800, ROPN1L, ZNF772, TSLIG2, HLA-A, DDX5, CABCOCO1, CIMIP6

Column: 13402_2025_1122_MOESM6_ESM.xlsx-MPE6-gene2; 13402_2025_1122_MOESM6_ESM.xlsx-MPE6-gene_id2
Genes (133): PHIP, CDKN1A, RPL14, HOXB7, ZNF165, PRICKLE2, DMRTC1, MED31, LOC728743, C1D, KCNK12, HOXC8, SFTPD, HOXC5, SEC62, NR1H2, RPS23, SNX2, NAP1L1, LRP2BP, PANX1, CMTM4, TENM2, VN1R1, GLI4, POLR2J, S100A11, HSPBP1, FAM186B, POU5F1, CABCOCO1, EXOSC3, MAPK10, CENPV, CYP17A1, DMRTC1B, TLCD3A, PCGF3, RHCG, CCT6B, ZNF182, RSPH1, MAK, GSE1, PKNOX1, CYGB, PALLD, NBPF1, IGFBP2, PSPH, OSGIN1, CLEC3B, PFAS, CDH17, CUEDC1, APMAP, ATN1, GNG5, RAB14, CD99, HOXB9, IRF1, TMEM225B, C1orf226, ATF3, COG1, PSMG4, ZRANB1, OCM, PPM1N, IFT43, C16orf95, TMEM205, ANAPC13, SRCAP, YIPF7, RRP7A, CCDC18, TSLIG3A, TYW1, CFAP210, FHL2, OTUD5, PDPN, RNF38, PHPT1, PBX3, SNX31, HOMER2, HNRNPF, ZHX3, CKLF, NKAIN2, HIBCH, EFHC1, RMP64, HSDL2, HERPUD2, PPP4R3B, DHRS1, ATG4C, SESN1, ZNF821, MRPS31, NUDT4B, ZNF587, RBX1, TRUB2, TNIP2, NEFL, C4orf36, EWSR1, CFAP77, GPR68, ARL17B, C5AR1, GADD45GIP1, PNRC1, FAHD2A, SQSTM1, CDIP1, RHBDL2, ID4, EQTN, LSAMP, KCNA6, AGAP3, FKBP15, CERS5, CHST7, HLA-B, TM6SF1, DNAH9

Column: 13402_2025_1122_MOESM6_ESM.xlsx-MPE7-gene1; 13402_2025_1122_MOESM6_ESM.xlsx-MPE7-gene_id1
Genes (92): CMTM4, BBS9, SNAP23, MTERF1, TAF1A, NBPF1, ZNF814, SWI5, SAMD15, LHFPL3, SOD2, RHOT1, NRIP1, KATNBL1, SPAG1, INPP1, CBR4, LRRIQ1, LIPT1, SMIM26, PRELID2, CCAR1, ALPL, ZNF800, HDGFL3, ADCY8, FOXB1, ARMC2, CCDC32, CENPV, B3GNT2, MED4, C2orf81, RALGAPA1, TRIOBP, PHF14, SHISA6, IRX5, HLA-DRB1, PCED1B, KCNE1, COX14, TLR4, CTBS, CFAP210, INO80C, PCDH10, IRAK1BP1, MZT2A, MTCH2, PCARE, PGBD2, CTBP2, DNAI3, FOXO3, ROPN1L, CHSY1, FRMD3, CD81, SDHAF2, NOS1AP, FBXO31, TMEM14B, KCNB1, PAFAH1B2, CFAP54, CHCHD5, GRPR, PIGC, RACGAP1, DLG4, RBFA, SSR1, NUDT15, CHST7, ZNF586, GUF1, ZNF25, ELAC1, ANKRD44, DPH6, METTL24, ANKRD37, H2AC6, YIPF6, URB1, POLD3, PLEKHA7, PDE4DIP, PLEKHA1, DAND5, HEPHL1

Column: 13402_2025_1122_MOESM6_ESM.xlsx-MPE7-gene2; 13402_2025_1122_MOESM6_ESM.xlsx-MPE7-gene_id2
Genes (67): PARP8, SYDE2, CD99, ZHX3, AQP6, C16orf95, TYW1, NDUFV2, LRRC57, POLR2J3, DNM3, FRY, EIF4B, COQ8A, MAGEB17, LRP2BP, WDR75, PHF14, CBX3, CISD2, C2orf81, PPHLN1, PSMG4, RNF19A, MED18, ZNF717, MAK, SLC9A7, TM6SF1, ZNF587, CKLF, CCAR1, CENPV, BOLA2-SMG1P6, HLA-B, PHIP, YIPF7, CFAP210, RMP64, C1orf226, CERS5, TRUB2, SESN1, RHBDL2, GADD45GIP1, DMRTC1B, CDC40, S100A11, PANX1, DNAH9, MIS18A, VIPAS39, HIBCH, DPH3, PALLD, SUCLA2, DTD1, ARMS2, C4orf36, MUC20, HOXB9, HOXB7, MRPL30, GNG5, BANP, NBPF1, LRRK1

Column: 13402_2025_1122_MOESM6_ESM.xlsx-MPE8-gene1; 13402_2025_1122_MOESM6_ESM.xlsx-MPE8-gene_id1
Genes (88): SLC25A1, MED4, NOS1AP, HOXB6, PLCD3, CDC23, MSANTD3, UQCC3, SMPD1, SCAF8, MYO9B, RUNX2, RLIG1, MARCHF9, DHX32, DAND5, ANKIB1, STXBP3, SOD2, MBTPS2, TMEM39B, ZNF91, PTGES3, CCDC32, TUSC3, SCGN, P4HA2, DAGLB, NSUN4, TMEM14B, ADCY8, CDC42EP5, ZNF814, ASTN2, ZNF736, LMAN2, POLD3, LRRIQ1, CABLES1, SEC62, PPP1R3F, SUPT3H, SHISA6, PLEKHA7, LRFN2, ERCC6L2, CHST11, DPH6, UPK3BL1, TYK2, NUDT15, ARMC2, CHSY1, DYNC1LI2, NUPR2, ZBTB1, MED8, URB1, AQP4, GXYLT1, PACSIN2, EVA1A, CHST7, SMTN, CTBS, MTERF1, POLR2J2, PLXNB2, HSPBP1, IQGAP2, CHD7, FOXB1, RBMX, FGD5, ZNF257, PCARE, PRDX6, CBR4, ALG12, ZNF800, SDHAF2, SPAG1, SMIM26, ZBTB47, INO80C, FBXO31, BBS9, INPP1

Column: 13402_2025_1122_MOESM6_ESM.xlsx-MPE8-gene2; 13402_2025_1122_MOESM6_ESM.xlsx-MPE8-gene_id2
Genes (70): DNAAF5, CYGB, CD99, HOXB3, LSAMP, C4orf36, IPO9, CMTM4, GNG5, ZNF587, ATG4C, EEF1AKMT3, RNF19A, GIPC1, TTC3, TYW1, PPP1R36, SMIM19, SUCLA2, C16orf95, HOXC4, SEC62, FIGNL2, ARFGAP3, SESN1, KLF4, LONP2, HSPBP1, ZBED4, ARL17B, PAPPA, PDE4DIP, CAMK2N1, HIBCH, GLYATL2, DNAH9, ANKFN1, ACTR10, GADD45GIP1, MPRIP, MFSD6, PTPRD, ELOVL1, DTD1, PSMG4, PALLD, PSTK, FAAH, RHBDL2, NAA35, C1orf226, ZNF610, SMPD1, ANXA7, DMRTC1B, RNF38, LRRK1, HSDL2, PABIR3, VARS1, SLC9A7, SMIM30, RASA1, RASA4B, TMEM45A, MAP3K19, NUDT15, PSPH, MON1B, MAK

Column: 13402_2025_1122_MOESM6_ESM.xlsx-MPE9-gene1; 13402_2025_1122_MOESM6_ESM.xlsx-MPE9-gene_id1
Genes (87): OCRL, YDJC, DR1, ZNF814, MAT2B, KRT10, ARHGEF12, ZNF586, COX14, CEP19, MAP1LC3A, DTD2, MYO18A, MED4, SEC62, FCHSD1, HPRT1, NHSL1, RHOT1, PLEKHA7, NDUFV2, SLC5A3, ZNF800, H2AC19, ZHX2, TMEM14B, MMUT, H2AC17, PCMT1, UFSP2, RPL37A, CTBS, SRP68, RABGGTA, MALRD1, COPB2, DAND5, CDKN1A, RBM5, USP9Y, ANKRD37, H2AC18, ANKRD54, NDUFAF6, NUCB2, ITGB4, CHST7, MID1IP1, BBS9, SMDT1, TOMM22, MZT2B, CINP, CCDC32, NRBP1, DDAH1, CCN1, INHBB, UTY, ROPN1L, METTL24, ZNF91, ELAC1, PLD3, DYNC1LI2, S100A16, PRDX6, DNAJC5, WDR18, UMAD1, PCARE, CBR4, TBC1D16, IGFBP2, NCOA6, SDHD, OGDHL, HSPBP1, ZNF77, PPP1R3F, EXOSC7, RBMX, QNG1, PPP5C, NOTCH2NLA, C1GALT1, IL13RA1

Column: 13402_2025_1122_MOESM6_ESM.xlsx-MPE9-gene2; 13402_2025_1122_MOESM6_ESM.xlsx-MPE9-gene_id2
Genes (61): MTCH2, TUBB2B, AGO1, PPM1B, ZNF587, KRT10, PSMA1, THAP11, KHNYN, MINDY4, HEATR5A, ZNF552, ARHGEF7, SNX6, MAK, AMOTL2, LRP2BP, PRMT1, TAPBPL, CD99, ABHD15, CHEK2, DMXL2, IFT88, CA11, POLR2J3, SEC62, PSMG4, HSDL2, HYAL2, COL22A1, DUSP28, TYW1, IRGQ, DHRS1, CREB3L2, SLC37A4, CYGB, CERS5, ZNF57, GADD45GIP1, CPVL, NUDT15, BPGM, NCOA6, GNG5, CMTM4, TRMT1, BTBD6, DAP, CDC40, PET100, SLC9A7, FAM90A1, NUSAP1, IGFBP2, HSPBP1, PALLD, ANXA5, ATG4C, DMRTC1B

Column: 13402_2025_1122_MOESM6_ESM.xlsx-MPE10-gene1; 13402_2025_1122_MOESM6_ESM.xlsx-MPE10-gene_id1
Genes (95): TRIM2, ZNF800, KRABD5, RHOT1, NOS1AP, H2AC6, EIF4G3, DPP3, PCARE, ATG10, LIG3, SMIM26, ZNF736, NR1H2, NUPR2, RPL14, SUMO2, TXNDC9, PIGP, SIX3, FOXB1, HYCC2, IGFBP2, IRAK1BP1, SLC35E3, SMDT1, FTCDNL1, TMEM150B, SPAG1, SRSF1, HSD17B4, HSPBP1, S100A16, CLDN12, POLD3, TGFB1, PPP2CA, NUCB2, PGBD2, ZFP41, CHCHD5, ZNF814, ZNF91, CHSY1, REEP2, GCSH, COX14, ZC3H3, ASTN2, SEC62, NBPF1, PCDH10, BAZ1B, CHST7, CYBB, PRDX6, INPP1, PRPF19, MTERF1, SNAP23, CCDC198, ELAC1, SDHAF2, PPP1R3F, LRRIQ1, TADA2B, CCDC32, URB1, MZT2B, RPL37A, RABGGTA, THOC3, FBXO31, UMAD1, ZNF77, VAMP1, TEDC1, PLEKHA7, CBR4, IRX5, CCDC18, ROBO4, TPST1, TSPAN7, TMEM14B, DAND5, FITM2, ZNF493, ANAPC15, ANKRD37, CBY3, CTBS, UTP23, ADCY8, DCAF10

Column: 13402_2025_1122_MOESM6_ESM.xlsx-MPE10-gene2; 13402_2025_1122_MOESM6_ESM.xlsx-MPE10-gene_id2
Genes (81): PALLD, SLC38A11, LRRK1, MAK, C16orf95, ORC2, ZNF587, ZHX3, BCL2A1, CLTRN, DTD1, RAD21, GNG5, IGFBP2, HLA-B, RMP64, PAPPA, CYGB, DMRTC1B, CCT6B, RPL14, TMEM91, DHRS1, NR1H2, MSANTD4, FAM186B, R3HCC1, NUDT15, LRRC57, LSAMP, TMEM121, RAB1A, SFTPD, KANK3, C5AR1, FAM90A1, C4orf36, PSPH, SKP1, NBPF1, TADA3, UBE2D2, CDHR3, PSTK, C1orf226, RHBDL2, ZNF57, MND1, SLC9A7, SH3D19, RNF19A, HSDL2, KALRN, C16orf46, LRP2BP, PCGF3, SLC25A51, GADD45GIP1, ASAP3, F13A1, DLEU7, PAIP2, CAST, LYG1, ULK1, ZDHHC7, HOXB7, NOL6, JPT1, RPS23, TYW1, HSPBP1, CDADC1, CERS5, GLI4, SEC62, GRHL2, ACSBG1, PHIP, HIBCH, HOXB9

Column: 13402_2025_1122_MOESM6_ESM.xlsx-EPN1-gene1; 13402_2025_1122_MOESM6_ESM.xlsx-EPN1-gene_id1
Genes (123): PRKRA, MTERF1, UPK3BL1, FITM2, ZNF235, HEXA, DEDD, MED4, MUC20, ASTN2, CPNE5, ZNF551, GPX7, NUPR2, ACOT13, FBXO31, AGBL4, TPST1, HEXIM1, C19orf12, SNX24, PLCB4, IRAK1BP1, EDF1, CARNS1, FARS2, INIP, NCOA1, CFAP77, SPAG1, TMEM14B, BOLL, ROPN1L, IGFBP2, TSLIG2, PPP1R3F, UQCRC2, GALNT8, CMTM4, ZBTB25, SGPP2, MEST, ZNF662, MORN5, PLEKHA7, IGSF5, THOC3, AQP6, RANGRF, KCNU1, ZXDB, SLC25A43, AMMECR1L, POR, PDCD6, UMAD1, ZNF713, KRT10, SMIM26, CRADD, BOLA3, SMIM7, POLR2J2, CCM2, PRDX6, ZNF800, RASGRP3, TMEM107, TTLL4, CYB561A3, TCF25, ZBTB7C, METTL13, ZBED5, DTHD1, CBX7, ZNF782, MLYCD, TTC1, HDAC9, COX14, PI4KA, ZNF814, ARX, TAF7, HSPBP1, MZT2A, CTBS, LRRIQ1, DPH5, EHMT2, TRIM22, ENPP2, MZT2B, CHCHD5, AOPEP, RND2, ASB6, LMNTD1, ARMC2, METTL24, FMNL2, ZNRD2, ZFP41, OSGIN2, RABGGTA, SIX4, CLBA1, LRRK1, HPRT1, KCNE1, HDAC8, PPP2R2D, FZD3, CCNH, GRK2, ELAC1, SYCE2, CCDC18, HIPK2, TMEM229A, SHISA6, ANKRD37

Column: 13402_2025_1122_MOESM6_ESM.xlsx-EPN1-gene2; 13402_2025_1122_MOESM6_ESM.xlsx-EPN1-gene_id2
Genes (111): CITED1, PSPH, PRKCQ, PCYT2, PHPT1, NUDT15, DTD1, ZBTB7C, CERS5, MNAT1, SHARPIN, PFKFB2, HSPBP1, MTHFD1, RAB5C, PCP4, TMEM54, TRIM13, FANCC, PAPPA, CD99, PEX19, PPIC, GLI4, EPHB4, IGFBP2, NIN, KRABD1, C6orf89, MME, FHL2, MRPS17, PCGF3, NXF2B, TAF7, DMRTC1B, ZNF587, KMT2D, NRG4, SHLD2, PPP6R2, BTBD7, KCNA6, BARHL1, GNG5, POFUT2, NPIPB3, SLC38A6, C16orf95, CDC40, MAK, ZNF227, HLA-B, SHISAL2A, CKLF, SPPL3, LPCAT4, RGS18, DHRS1, LHX6, GNL1, DNAH9, BRCA1, LSM10, PHIP, OSER1, SLC25A5, OSGIN1, LRP2BP, POLA1, DAXX, CTU2, NYAP1, TSLIG3A, SESN1, INTS1, SMAD4, KCTD1, BAHD1, CDCA4, TYW1, RAB11A, AHSP, CYGB, C5AR1, HEXIM1, HSDL2, KRT10, ADGRG1, TGM3, FAM174B, PPHLN1, SYVN1, ZNF426, FARSB, SLC35F2, IRF2BP1, NR4A3, RNF19A, EID3, COPG2, GLRX5, FGD5, ZNF776, RASA4B, ACOT1, PPP1CA, VAMP2, NXF2, ZNF692, PTPRM

Column: 13402_2025_1122_MOESM6_ESM.xlsx-EPN2-gene1; 13402_2025_1122_MOESM6_ESM.xlsx-EPN2-gene_id1
Genes (120): SMDT1, ZBTB7A, RASA4, UCHL1, TSLIG2, ANKRD37, SLMAP, NUPR2, SLC39A3, C19orf47, RND2, MLYCD, CDKN1C, ZNF619, PACS2, ZNF81, ARX, HSPBP1, BEST4, ROPN1L, ZFP41, AOPEP, C2orf81, FTCDNL1, SLC25A43, MCAT, SHISA6, WFDC3, CHCHD5, LRAT, POLR2J2, CFAP161, NOS1AP, KRT80, CARNS1, CCT4, HNRNPA2B1, LIMS1, NUDCD3, RNF135, DZIP1L, MYO1E, FBXO31, TAF7, ZNF814, KCNE1, IRX5, EPM2A, MSL3, GLG1, ZNF235, MAP4K4, CIMIP6, CAPSL, EPHX2, ZNF77, TUBB6, KLHL21, PCARE, SMIM26, COX14, SNX24, H2AC6, PLEKHM2, GALNT8, SLC66A2, ALG12, MTR, LMNTD1, PANK2, ARMC9, LIG3, GNL3L, TMEM167A, ZNF655, RBM24, AQP6, IGSF5, CFAP45, CTBS, ADAP2, ANKUB1, MZT2A, PIKFYVE, KRABD1, UPK3BL1, PRPSAP2, FUBP3, IRAK1BP1, ZBTB33, PCED1B, STAU2, S100A16, CHSY1, ELF4, MED4, ZBED11, PPP1R3F, CMTM4, CABCOCO1, ARMCX2, RBMX, RABGGTA, TMEM14B, SNAP23, SWI5, CMPK2, CCDC9, SCAF8, EDF1, KRT10, CCNO, FOXB1, P4HA2, URB1, LRRIQ1, ASTN2, METTL24, POLD3, MARCHF2

Column: 13402_2025_1122_MOESM6_ESM.xlsx-EPN2-gene2; 13402_2025_1122_MOESM6_ESM.xlsx-EPN2-gene_id2
Genes (130): PRMT3, JDP2, MAK, VANGL2, RNF38, GLI4, RAB33A, CERS5, KCNMB2, TOP2B, SLC25A37, C1orf226, POLR2J, DCPS, XPC, SYVN1, PCP4, TMEM225B, RASA4B, ZNF384, AFG3L2, RNF213, TLCD3A, JADE1, EPC1, ZNF57, ZNF182, NUDT15, DMAP1, THRAP3, FAM174B, RMP64, PPHLN1, ZNF346, ZNF620, B3GNT7, CDC40, SPEF2, COL5A2, KRT10, PPIC, PTPRT, RSAD2, WNT5B, NRG4, TGFBRAP1, DTD1, LRP2BP, ARMCX3, PAPPA, HSDL2, POLA1, CA13, ZNF587, PSPH, SH3D19, CPD, CYGB, C5AR1, DIRAS1, GSE1, PHPT1, ZNF227, C2orf81, PEX19, AMOTL1, LRRK1, GASK1A, CCT6B, FANCC, DMRTC1B, TMCO6, GNG5, ZBED4, IGSF5, ARIH2, EPS15L1, HSPBP1, KIF2C, MRE11, KCNA6, ARHGAP25, OSGIN1, TRUB2, TMEM205, DMRTC1, ZNF165, DDHD1, FOCAD, PCGF3, DHRS1, RLIG1, BST1, CLTRN, CD99, AHR, RIN2, BRCA1, TYW1, EPN2, DNAH9, SNX31, PHIP, FAM90A1, BIK, LRRC57, FGD5, FHL2, ZHX3, LSAMP, PPP1CA, HNRNPM, ZRANB1, IL16, CKLF, CABCOCO1, PLEKHA4, DHX29, VSIG8, CCDC18, C16orf95, TGM3, EHHADH, CDK11B, ATG4C, RNF135, MIS18A, RHBDL2, C4orf36, ZFAND5

Column: 13402_2025_1122_MOESM6_ESM.xlsx-EPN3-gene1; 13402_2025_1122_MOESM6_ESM.xlsx-EPN3-gene_id1
Genes (76): HPRT1, C2orf81, SC5D, ZBTB8B, CAPSL, GPX7, PCARE, CCPG1, ROPN1L, IGSF5, RBFA, ZNF662, TRO, STX4, FANCL, SEC62, SPAG1, ITSN1, SEC23A, CFAP54, RABGGTA, PTPN9, TMEM201, TMEM229A, ANKRD37, VPS18, FAM219A, AKAP11, NOS1AP, COX14, TUBB6, DNAI1, IFT74, GALNT8, KRT80, BBS9, GPR155, TGFBR3, IGFBP2, UBAC1, CX3CR1, CFAP210, CDKN1C, DUT, AHDC1, DENND6B, SNAP23, KLHL24, APBA3, ACTN4, TAF7, TMEM187, CHST7, THOC3, EVA1A, HSPBP1, CHD7, SMDT1, KRIT1, ZBED5, OTULINL, CBR4, LRRIQ1, UMAD1, RHOT1, ZNF814, AGBL4, SYT16, PPP1R3F, WDFY1, NT5C1B, USF1, TCF7, PIGC, FBXO31, PPFIA1

Column: 13402_2025_1122_MOESM6_ESM.xlsx-EPN3-gene2; 13402_2025_1122_MOESM6_ESM.xlsx-EPN3-gene_id2
Genes (68): CCDC18, C16orf95, PALLD, ZBTB8A, RMP64, OTUD5, CCNC, ACTR2, PIP4K2B, PEX19, RAB1B, SLC9A7, ARHGEF26, DENND2A, C1orf226, RIC1, FAM120C, HSPBP1, FYB2, LMLN, FIGNL2, VPS51, LRRD1, KTN1, GCLC, SHISAL2A, AFG3L2, SEC62, NUDT15, DHRS1, NRG4, CD99, HECTD4, KRABD1, PCP4, CERS5, KMT2C, LRRC57, APPL1, RNF19A, ZNF587, PSMG4, C2orf81, FAR1, CBX6, KANSL1, HLA-B, FAM90A1, ZNF835, MOSPD3, SEC61G, EIF2A, IGFBP2, STX3, LRP2BP, GAP43, DNM3, CYGB, SPEF2, RBX1, OSBPL9, CFAP210, NUFIP2, TYW1, ZBTB7A, KCNA6, HSDL2, KSR1

Column: 13402_2025_1122_MOESM6_ESM.xlsx-EPN4-gene1; 13402_2025_1122_MOESM6_ESM.xlsx-EPN4-gene_id1
Genes (114): ILDR2, COX14, PCDH10, MZT2B, CBX7, RABGGTA, EPM2A, ROPN1L, GNL3L, TBCEL, ZNF800, IGSF5, RUNX2, CCDC177, SHISA6, SDHAF2, CBR4, TMEM14B, SRC, GUCY2D, LRRK1, ZFP41, LRRIQ1, CTBS, ZFHX3, RHOT1, ANKRD37, ZNF775, UMAD1, CIMIP6, EFCAB10, IL13RA1, HSPBP1, INTS4, EIF2A, ZXDB, SPATA13, MED8, SAFB, ZNF91, KLF9, RBMX, HDGFL3, FITM2, GXYLT1, IGFBP2, DNAAF10, PCARE, CHST6, FEM1A, H2AC6, FBXL2, RNH1, TDRP, RNASET2, DTD2, NADK2, AMIGO2, ZNF662, PLAAT1, CABCOCO1, METTL24, TSLIG2, CHCHD5, NRIP1, MRPL11, MLYCD, TUBB6, CLDN12, CLHC1, PFKFB3, SPP2, PPP1R3F, CAMKK2, ITM2A, MZT2A, CFAP210, EVA1A, ZNF814, ABHD4, GALNT8, SNX33, UBXN11, SERPINB1, AGBL4, SGPP2, LENG9, RNF135, TMEM139, ZNF235, RPS29, TMEM229A, PLEKHA3, FBXO31, PHF2, NTRK2, LMNTD1, SWI5, CHD7, FTCDNL1, MISP3, GEN1, MRAP2, C19orf12, HDAC9, CMPK2, KCNE1, NUPR2, CFAP45, SYCE2, TMEM200C, CEP126, TNRC6C, KANSL1L
